Paper: PMC8640464
Source: Rummagene, which extracts columns of genes from supplementary tables. Genes are given as human symbols even where the study used another organism, and not in the table's order.

Column: DataSheet1.docx-0-Gene
Caption: Click here for additional data file
Genes (8): SCD, ACOX1, FGF21, LIPE, SREBF1, GAPDH, PNPLA2, FASN
